Paper: PMC9253018
Gene lists read by software from the paper's tables and supplementary files (Rummagene). Names were converted to human gene symbols, whatever the organism studied; row order is not kept.

Column: 41598_2022_15209_MOESM2_ESM.xlsx-S1-Table_S1_Summary_of_67_recognized_necroptosis-related_genes
Caption: (correlation coefficient > 0.5 and P < 0.05), we finally obtained 360 NRLs (Tables **S1**)  Supplementary Information 2
Genes (67): ALK APP ATRX AXL BACH2 BCL2 BCL2L11 BNIP3 BRAF CASP8 CD40 CDKN2A CFLAR CYLD DIABLO DNMT1 EGFR FADD FAS FASLG FLT3 GATA3 HAT1 HDAC9 HSP90AA1 HSPA4 ID1 IDH1 IDH2 IPMK ITPK1 KLF9 LEF1 MAP3K7 MAPK8 MLKL MPG MYC MYCN OTULIN PANX1 PLK1 RIGI RIPK1 RIPK3 RNF31 SIRT1 SIRT2 SIRT3 SLC39A7 SPATA2 SQSTM1 STAT3 STUB1 TARDBP TERT TLR3 TNF TNFRSF1A TNFRSF1B TNFRSF21 TNFSF10 TRAF2 TRIM11 TSC1 USP22 ZBP1

Column: 41598_2022_15209_MOESM2_ESM.xlsx-S2-Table_S2_Spearman_correlation_analysis_of_identifying_360_necroptosis-related_lncRNAs
Caption: (correlation coefficient > 0.5 and P < 0.05), we finally obtained 360 NRLs (Tables **S1**)  Supplementary Information 2
Genes (55): ATRX AXL BACH2 BCL2 BRAF CD40 CDKN2A CFLAR CYLD DNMT1 EGFR FADD FAS FASLG FMR1 FTO GATA3 HNRNPA2B1 HNRNPC ID1 IDH2 IGFBP3 KLF9 LRPPRC METTL14 METTL16 METTL3 MLKL MPG MYCN OTULIN PLK1 RBM15 RBMX RIGI SIRT1 SIRT3 STUB1 TARDBP TNF TNFRSF1B TNFRSF21 TRAF2 TRIM11 TSC1 USP22 VIRMA WTAP YTHDC1 YTHDC2 YTHDF1 YTHDF2 YTHDF3 ZBP1 ZC3H13
